Gene lists read by software from the paper's tables and supplementary files (Rummagene). Names were converted to human gene symbols, whatever the organism studied; row order is not kept.

Genes (56): ABL1, AKT1, AKT2, AKT3, ALK, APC, AR, ARAF, ARID1A, ARID1B, ARID2, ASXL1, ATM, ATRX, AURKA, AURKB, AXL, B2M, BAP1, BCL2, BCL2L1, BCL2L12, BCL6, BCOR, BCORL1, BLM, BMPR1A, BRAF, BRCA1, BRCA2, BRD4, BRIP1, BUB1B, CARD11, CBL, CBLB, CCND1, CCND2, CCND3, CCNE1, CD274, CD79B, CDC73, CDH1, CDK4, CDK6, CDKN1A, CDKN1B, CDKN1C, CDKN2A, CDKN2B, CDKN2C, CEBPA, CHEK2, CIITA, CREBBP
Column: 41416_2019_686_MOESM1_ESM.xlsx-S1_1_Oncopanel_Gene_Set-S1_1_Oncopanel_Gene_Set
Caption: and platelet (PLT) count were captured at the time of ICI initiation (Table 1, **S1.0**)  Supplementary Tables

Genes (56): CRKL, CRLF2, CRTC1, CTNNB1, CUX1, CYLD, DDB2, DDR2, DICER1, DIS3, DNMT3A, EGFR, EP300, ERBB2, ERBB3, ERBB4, ERCC2, ERCC3, ERCC4, ERCC5, ESR1, ETV1, ETV4, ETV5, ETV6, EWSR1, EXT1, EXT2, EZH2, FANCA, FANCC, FANCD2, FANCE, FANCF, FANCG, FAS, FBXW7, FGFR1, FGFR2, FGFR3, FGFR4, FH, FLCN, FLT1, FLT3, FLT4, GATA3, GATA4, GATA6, GLI1, GLI2, GNA11, GNAQ, GNAS, GPC3, TENT5C
Column: 41416_2019_686_MOESM1_ESM.xlsx-S1_1_Oncopanel_Gene_Set-Unnamed_2
Caption: and platelet (PLT) count were captured at the time of ICI initiation (Table 1, **S1.0**)  Supplementary Tables

Genes (56): H3-3A, HNF1A, HRAS, ID3, IDH1, IDH2, IGF1R, IKZF1, JAK2, JAK3, KDM6A, KDR, KIT, KRAS, LMO1, LMO2, MAP2K1, MAP2K4, MAP3K1, MAPK1, MCL1, MDM2, MDM4, MECOM, MEF2B, MEN1, MET, MITF, MLH1, MPL, MSH2, MSH6, MTOR, MUTYH, MYB, MYBL1, MYC, MYCL, MYCN, MYD88, NBN, NF1, NF2, NFE2L2, NFKBIA, NFKBIZ, NKX2-1, NOTCH1, NOTCH2, NPM1, NRAS, NTRK1, NTRK2, NTRK3, PALB2, PRKN
Column: 41416_2019_686_MOESM1_ESM.xlsx-S1_1_Oncopanel_Gene_Set-Unnamed_4
Caption: and platelet (PLT) count were captured at the time of ICI initiation (Table 1, **S1.0**)  Supplementary Tables

Genes (56): PAX5, PDCD1LG2, PDGFRA, PDGFRB, PHF6, PHOX2B, PIK3C2B, PIK3CA, PIK3R1, PIM1, PMS1, PMS2, PRDM1, PRF1, PRKAR1A, PRKCI, PRKDC, PTCH1, PTEN, PTPN11, RAD21, RAF1, RARA, RB1, REL, RET, ROS1, RUNX1, SBDS, SDHAF2, SDHB, SDHC, SDHD, SETBP1, SETD2, SF3B1, SH2B3, SMAD2, SMAD4, SMARCA4, SMARCB1, SMC3, SMO, SOCS1, SOX2, SOX9, SRSF2, STAG2, STAT3, STAT6, STK11, SUFU, SUZ12, TCF3, TCF7L2, TET2
Column: 41416_2019_686_MOESM1_ESM.xlsx-S1_1_Oncopanel_Gene_Set-Unnamed_6
Caption: and platelet (PLT) count were captured at the time of ICI initiation (Table 1, **S1.0**)  Supplementary Tables

Genes (13): TNFAIP3, TP53, TSC1, TSC2, U2AF1, VHL, WRN, WT1, XPA, XPC, XPO1, ZNF217, ZRSR2
Column: 41416_2019_686_MOESM1_ESM.xlsx-S1_1_Oncopanel_Gene_Set-Unnamed_8
Caption: and platelet (PLT) count were captured at the time of ICI initiation (Table 1, **S1.0**)  Supplementary Tables

Genes (178): ABL1, AKT1, AKT2, ALK, APC, AR, ARAF, ARID1A, ARID1B, ARID2, ASXL1, ATM, ATRX, AURKB, AXL, BAP1, BCL2, BCL2L12, BCL6, BCOR, BCORL1, BLM, BMPR1A, BRAF, BRCA1, BRCA2, BRD4, BRIP1, CARD11, CBL, CBLB, CCND2, CCND3, CDH1, CDKN1A, CDKN1B, CDKN2A, CEBPA, CHEK2, CIITA, CREBBP, CRLF2, CTNNB1, CUX1, CYLD, DDB2, DDR2, DICER1, DNMT3A, EGFR, EP300, ERBB2, ERBB3, ERBB4, ERCC2, ERCC4, ETV1, ETV4, ETV5, ETV6, EXT1, EXT2, EZH2, FANCA, FANCC, FANCD2, FANCF, FBXW7, FGFR1, FGFR3, FGFR4, FH, FLCN, FLT3, FLT4, GATA3, GATA4, GATA6, GLI1, GLI2, GNA11, GNAQ, GNAS, GPC3, H3-3A, HRAS, IGF1R, JAK2, JAK3, KDM6A, KIT, KRAS, MAP2K1, MAP2K4, MAP3K1, MAPK1, MDM4, MECOM, MEF2B, MLH1, MPL, MSH2, MSH6, MTOR, MYB, MYBL1, MYC, MYCL, MYCN, NBN, NF1, NFE2L2, NFKBIA, NOTCH1, NOTCH2, NPM1, NRAS, NTRK1, NTRK2, NTRK3, PALB2, PAX5, PDCD1LG2, PDGFRA, PDGFRB, PIK3C2B, PIK3CA, PIK3R1, PMS1, PMS2, PRDM1, PRF1, PRKCI, PRKDC, PRKN, PTCH1, RAD21, RARA, RB1, REL, ROS1, RUNX1, SBDS, SDHD, SETBP1, SETD2, SF3B1, SH2B3, SMAD2, SMAD4, SMARCA4, SMARCB1, SMC3, SOX2, SOX9, SRSF2, STAG2, STAT3, STAT6, STK11, SUFU, SUZ12, TCF3, TCF7L2, TERT, TET2, TNFAIP3, TP53, TSC1, TSC2, U2AF1, WRN, WT1, XPA, XPC, XPO1, ZNF217, ZRSR2
Column: 41416_2019_686_MOESM1_ESM.xlsx-S1_2_Overall_SNV_small_indels-Unnamed_11
Caption: and platelet (PLT) count were captured at the time of ICI initiation (Table 1, **S1.0**)  Supplementary Tables

Genes (142): AKT1, AKT2, ALK, APC, AR, ARAF, ARID1A, ARID1B, ARID2, ASXL1, ATM, ATRX, AURKB, AXL, BAP1, BCL2, BCL2L12, BCL6, BCORL1, BMPR1A, BRAF, BRCA1, BRD4, BRIP1, CARD11, CBL, CBLB, CDH1, CDKN1A, CDKN1B, CDKN2A, CHEK2, CIITA, CREBBP, CTNNB1, CUX1, CYLD, DICER1, DNMT3A, EGFR, EP300, ERBB2, ERBB3, ERBB4, ERCC2, ERCC4, ETV1, ETV4, ETV5, ETV6, EXT1, EXT2, FANCA, FANCD2, FANCF, FBXW7, FGFR1, FGFR3, FGFR4, FH, FLT3, GATA3, GATA6, GLI1, GLI2, GNAQ, GNAS, H3-3A, HRAS, JAK3, KDM6A, KIT, KRAS, MAP3K1, MAPK1, MDM4, MECOM, MEF2B, MLH1, MSH2, MSH6, MTOR, MYB, MYBL1, MYC, MYCN, NF1, NFE2L2, NFKBIA, NOTCH1, NOTCH2, NRAS, NTRK1, NTRK2, NTRK3, PALB2, PAX5, PDCD1LG2, PDGFRA, PDGFRB, PIK3C2B, PIK3CA, PIK3R1, PMS1, PMS2, PRDM1, PRF1, PRKCI, PRKDC, PRKN, RAD21, RARA, RB1, REL, ROS1, RUNX1, SDHD, SETBP1, SETD2, SF3B1, SH2B3, SMAD2, SMAD4, SMARCA4, SMARCB1, SMC3, SOX9, SRSF2, STAG2, STAT6, STK11, SUFU, SUZ12, TCF3, TCF7L2, TP53, TSC1, TSC2, WRN, XPA, XPC, ZRSR2
Column: 41416_2019_686_MOESM1_ESM.xlsx-S1_3_Deleterious_SNVs_small_ind-Unnamed_12
Caption: and platelet (PLT) count were captured at the time of ICI initiation (Table 1, **S1.0**)  Supplementary Tables

Genes (31): ATM, ATRX, BLM, BRCA1, BRCA2, BRIP1, CHEK2, DDB2, DDR1, ERCC2, ERCC3, ERCC4, ERCC5, FANCA, FANCC, FANCD2, FANCE, FANCF, FANCG, MLH1, MSH2, MSH6, MUTYH, NBN, PALB2, PMS1, PMS2, PRKDC, WRN, XPA, XPC
Column: 41416_2019_686_MOESM1_ESM.xlsx-S1_4_DDR_Gene_Set-S1_4_DDR_Gene_Set
Caption: and platelet (PLT) count were captured at the time of ICI initiation (Table 1, **S1.0**)  Supplementary Tables

Genes (20): ATM, ATRX, BRCA1, BRIP1, CHEK2, ERCC2, ERCC4, FANCA, FANCD2, FANCF, MLH1, MSH2, MSH6, PALB2, PMS1, PMS2, PRKDC, WRN, XPA, XPC
Column: 41416_2019_686_MOESM1_ESM.xlsx-S1_5_DDR_SIFT_Polyphen_2-Unnamed_12
Caption: and platelet (PLT) count were captured at the time of ICI initiation (Table 1, **S1.0**)  Supplementary Tables

Genes (10): ATM, ATRX, BRIP1, CHEK2, ERCC2, FANCA, FANCD2, FANCF, PMS1, WRN
Column: 41416_2019_686_MOESM1_ESM.xlsx-S1_6_DDR_mtns_-_restricted-Unnamed_12
Caption: and platelet (PLT) count were captured at the time of ICI initiation (Table 1, **S1.0**)  Supplementary Tables

Genes (23): AKT2, BAP1, CCND1, CCNE1, CDK4, CDKN2A, CDKN2B, EGFR, ERBB2, FGFR2, GATA3, KDM6A, MCL1, MDM2, MSH2, MSH6, MYC, MYCL, MYCN, RAF1, STAG2, TERT, TP53
Column: 41416_2019_686_MOESM1_ESM.xlsx-S1_8_CNV_events-Unnamed_1
Caption: and platelet (PLT) count were captured at the time of ICI initiation (Table 1, **S1.0**)  Supplementary Tables

Genes (236): ABL1, AKT1, AKT2, AKT3, ALK, APC, AR, ARAF, ARID1A, ARID1B, ARID2, ASXL1, ATM, ATRX, AURKA, AURKB, AXL, B2M, BAP1, BCL2, BCL2L1, BCL2L12, BCL6, BCOR, BCORL1, BLM, BMPR1A, BRAF, BRCA1, BRCA2, BRD4, BRIP1, BUB1B, CARD11, CBL, CBLB, CCND1, CCND2, CCND3, CCNE1, CD274, CD79B, CDC73, CDH1, CDK4, CDK6, CDKN1A, CDKN1B, CDKN1C, CDKN2A, CDKN2B, CDKN2C, CEBPA, CHEK2, CIITA, CREBBP, CRKL, CRLF2, CRTC1, CTNNB1, CUX1, CYLD, DDB2, DDR2, DICER1, DIS3, DNMT3A, EGFR, EP300, ERBB2, ERBB3, ERBB4, ERCC2, ERCC3, ERCC4, ERCC5, ESR1, ETV1, ETV4, ETV5, ETV6, EWSR1, EXT1, EXT2, EZH2, FANCA, FANCC, FANCD2, FANCE, FANCF, FANCG, FAS, FBXW7, FGFR1, FGFR2, FGFR3, FGFR4, FH, FLCN, FLT1, FLT3, FLT4, GATA3, GATA4, GATA6, GLI1, GLI2, GNA11, GNAQ, GNAS, GPC3, H3-3A, HNF1A, HRAS, ID3, IDH1, IDH2, IGF1R, IKZF1, JAK2, JAK3, KDM6A, KDR, KIT, KRAS, LMO1, LMO2, MAP2K1, MAP2K4, MAP3K1, MAPK1, MCL1, MDM2, MDM4, MECOM, MEF2B, MEN1, MET, MITF, MLH1, MPL, MSH2, MSH6, MTOR, MUTYH, MYB, MYBL1, MYC, MYCL, MYCN, MYD88, NBN, NF1, NF2, NFE2L2, NFKBIA, NFKBIZ, NOTCH1, NOTCH2, NPM1, NRAS, NTRK1, NTRK2, NTRK3, PALB2, PAX5, PDCD1LG2, PDGFRA, PDGFRB, PHF6, PHOX2B, PIK3C2B, PIK3CA, PIK3R1, PIM1, PMS1, PMS2, PRDM1, PRF1, PRKAR1A, PRKCI, PRKDC, PRKN, PTCH1, PTEN, PTPN11, RAD21, RAF1, RARA, RB1, REL, RET, ROS1, RUNX1, SBDS, SDHAF2, SDHB, SDHC, SDHD, SETBP1, SETD2, SF3B1, SH2B3, SMAD2, SMAD4, SMARCA4, SMARCB1, SMC3, SMO, SOCS1, SOX2, SOX9, SRSF2, STAG2, STAT3, STAT6, STK11, SUFU, SUZ12, TCF3, TCF7L2, TENT5C, TET2, TNFAIP3, TP53, TSC1, TSC2, U2AF1, VHL, WRN, WT1, XPA, XPC, XPO1, ZNF217, ZRSR2
Column: 41416_2019_686_MOESM1_ESM.xlsx-S1_9_SNV_CNV_P-value-S1_9_SNV_CNV_P-value
Caption: and platelet (PLT) count were captured at the time of ICI initiation (Table 1, **S1.0**)  Supplementary Tables

Genes (113): ABL1, ALK, AR, ARAF, ARID1A, ARID1B, ARID2, ASXL1, ATM, ATRX, AURKA, AXL, BCL2, BCL6, BLM, BRCA1, BRCA2, CARD11, CBLB, CCNE1, CDH1, CDK4, CDKN1A, CDKN1B, CEBPA, CIITA, CREBBP, CUX1, DDR2, EP300, ERBB2, ERBB3, ERBB4, ERCC3, ERCC5, ETV5, EWSR1, FANCA, FANCF, FANCG, FAS, FBXW7, FGFR2, FGFR3, FGFR4, FLT1, GATA3, GLI1, GLI2, GNA11, HNF1A, HRAS, IDH1, IGF1R, IKZF1, KDM6A, KDR, KIT, KRAS, MAP2K4, MAP3K1, MAPK1, MECOM, MET, MLH1, MSH2, MSH6, MTOR, NF1, NFE2L2, NFKBIZ, NOTCH1, NOTCH2, NPM1, NRAS, NTRK1, NTRK3, PDGFRA, PDGFRB, PIK3C2B, PIK3CA, PIK3R1, PMS1, PMS2, PRDM1, PRKAR1A, PRKDC, PRKN, PTCH1, PTEN, RAD21, RB1, RET, ROS1, SDHB, SETBP1, SETD2, SMAD4, SMARCA4, SMARCB1, SMO, SOX9, TCF3, TCF7L2, TERT, TET2, TP53, TSC1, TSC2, WRN, XPC, ZNF217, ZRSR2
Column: 41416_2019_686_MOESM1_ESM.xlsx-S2_2_Overall_SNV_small_indels-Unnamed_10
Caption: and platelet (PLT) count were captured at the time of ICI initiation (Table 1, **S1.0**)  Supplementary Tables

Genes (85): ALK, APC, AR, ARID1A, ASXL1, ATM, BAP1, BCL2, BCORL1, BLM, BRCA1, BRCA2, BRIP1, CARD11, CBLB, CDKN1A, CDKN2A, CEBPA, CHEK2, CREBBP, DICER1, DNMT3A, EGFR, EP300, ERBB2, ERBB3, ERBB4, ERCC2, ETV6, EXT1, FANCA, FANCD2, FBXW7, FGFR1, FGFR3, GATA4, GLI2, HRAS, JAK2, KDM6A, KIT, MAP2K4, MAP3K1, MDM4, MLH1, MSH2, MSH6, MTOR, MYCN, NFE2L2, NOTCH2, NTRK1, NTRK3, PALB2, PAX5, PDGFRA, PIK3C2B, PIK3CA, PIK3R1, PRDM1, PRF1, PRKDC, PTCH1, RAD21, RB1, ROS1, RUNX1, SDHD, SETBP1, SMARCA4, SMARCB1, SOX2, SOX9, SRSF2, STAG2, STK11, SUZ12, TCF3, TERT, TP53, TSC1, TSC2, U2AF1, WRN, XPO1
Column: 41416_2019_686_MOESM1_ESM.xlsx-S2_2_Overall_SNV_small_indels-Unnamed_11
Caption: and platelet (PLT) count were captured at the time of ICI initiation (Table 1, **S1.0**)  Supplementary Tables

Genes (18): BMPR1A, BRD4, CCND1, CCNE1, CDK4, CDKN2A, CDKN2B, GATA3, MCL1, MDM2, MSH2, MSH6, MYC, NRAS, PTEN, STAG2, TERT, TP53
Column: 41416_2019_686_MOESM1_ESM.xlsx-S2_3_CNV_events-Unnamed_1
Caption: and platelet (PLT) count were captured at the time of ICI initiation (Table 1, **S1.0**)  Supplementary Tables

Paper: PMC7028947
